Gene lists read by software from the paper's tables and supplementary files (Rummagene). Names were converted to human gene symbols, whatever the organism studied; row order is not kept.

Genes (5): C6, C5, C2, C4A, C3
Column: ijbsv20p3892s1.pdf-0-500μm

Genes (12): CASR, MYO1C, MYH10, PLEC, RBP2, PRKDC, RRBP1, FLNA, MYOF, KIF11, AXL, NOP56
Column: ijbsv20p3892s1.pdf-3-Protein_name

Genes (13): MAP1B, MYH10, POMC, SFPQ, SRPRA, HM13, PARP1, LMNA, LIMA1, CKAP5, KIF11, NONO, CASR
Column: ijbsv20p3892s1.pdf-4-Protein_name

Paper: PMC11302892
